Paper: PMC6003406
Gene lists read by software from the paper's tables and supplementary files (Rummagene). Names were converted to human gene symbols, whatever the organism studied; row order is not kept.

Column: mmc1.docx-0-S1_Genomic_coordinates_of_the_hotspot_sequencing
Caption: Supplementary S1 Genomic coordinates of the hotspot sequencing
Genes (53): DICER1 AADAT FANCA ESCO2 CPE CHRNA5 EMSY DNMT1 DDB1 RETREG1 DKC1 CDC7 DDIT3 BRAF ARSD CTNNB1 CDH1 CDKN1A ABCB1 CPAP ERBB2 CCNB1IP1 EME2 CTSC CDCA7 BMPR1A BMP7 CDK12 AKT1 ATM ALDH6A1 ASPM CCNE1 ASF1B DAPK1 ERCC2 CCND1 CD44 EXO1 ARID1A DROSHA CHEK2 ERCC6 FANCD2 DMC1 ERCC5 BTG2 COL3A1 CLK2 SACK1D CDKN2A CCNH CHEK1

Column: mmc1.docx-1-Unnamed_0
Caption: Supplementary S1 Genomic coordinates of the hotspot sequencing
Genes (74): SRSF2 HUS1 LIG1 KIF2C PTEN PALB2 HLA-E H1-2 PPP2R1A RAD54B PINX1 RAD23A SLC25A13 POLE2 NCAPD3 HMGB3 MTBP POLQ MCM2 RAD18 LAMB2 INSIG1 RECQL LAMC3 KCNB1 METTL3 GEN1 MNAT1 MSH4 POLI FOXO3 MYD88 POLG PDGFRB MME HELQ RECQL4 FN1 CDKN2A FGFR2 PROS1 RNF8 MUTYH RAD51 MRTO4 H2BC5 MRE11 KRT6B PIK3CA NUP205 FOXL2 MSH2 KIF14 PARP1 MLH1 LIG4 NOTCH3 RAD54L POT1 NBN RRAGD RB1 MLH3 NEIL3 MTOR RFC3 RIOK3 KNTC1 NF1 FOXM1 RAD23B MET POLE SMAD4

Column: mmc1.docx-2-Unnamed_0
Caption: Supplementary S1 Genomic coordinates of the hotspot sequencing
Genes (29): TXNIP ATR TGFBR2 BRIP1 VCAM1 SUMO2 LAMC3 TERT STK11 TNFRSF14 XPC XRCC1 TNKS ZEB1 ZBTB43 WDHD1 SUMO1 XRCC5 YPEL5 SPO11 STAT2 PCNA TOP2A RNF8 TOP2B TTK TUBB3 SRPK2 TWIST1
